Paper: PMC10108473
Source: Rummagene, which extracts columns of genes from supplementary tables. Genes are given as human symbols even where the study used another organism, and not in the table's order.

Column: 12906_2023_Article_3938.nxml--Targets
Caption: target proteins were combined with osthole through the hydrogen bonds. Osthole was interacted with ARG17**2**  Molecular docking of Osthole and co-crystal ligands to targets proteinsMAPK1AKT1HRASHSP90AA1PI3KR1SRC
Genes (5): AKT1 HRAS HSP90AA1 MAPK1 SRC
